Gene lists read by software from the paper's tables and supplementary files (Rummagene). Names were converted to human gene symbols, whatever the organism studied; row order is not kept.

Genes (7): C3, CFH, FTL, TFRC, FTH1, HMOX1, HAMP
Column: 41419_2025_7950_MOESM1_ESM.docx-0-Gene

Paper: PMC12501284
